Paper: PMC12790174
Gene lists read by software from the paper's tables and supplementary files (Rummagene). Names were converted to human gene symbols, whatever the organism studied; row order is not kept.

Column: ACN3-13-131-s001.xls-Sheet0-Symbol
Genes (185): A2M, ACADM, ACTA1, ACTG1, ACTN1, ACTR2, AGT, AHSG, ALB, ALDOA, AMBP, APEH, APOA1, APOA2, APOA4, APOB, APOC3, APOD, APOE, APOL1, APRT, ATP1B1, ATP5F1B, AXIN1, C1QB, C1QC, C1R, C1S, C3, C4A, C4B, C4BPA, C5, C6, C8A, C9, CCNT2, CD5L, CFB, CFH, CLIC1, CLNS1A, CLU, COMP, COPS9, CP, CPN2, CPSF6, CRMP1, DCD, DNM1, DPYSL3, DSP, EHD3, F10, F2, F5, F9, FERMT3, FLNA, FN1, GP1BA, GSN, H2AC12, H2AC14, H2AC21, H2AC25, H2AC6, H2AC7, H2AJ, H2AX, H2BC12, H2BC12L, H2BC13, H2BC14, H2BC15, H2BC18, H2BC5, H2BC9, HABP2, HBB, HBD, HBG1, HBG2, HNRNPU, HP, HPR, HPX, HRG, HSP90AA1, HSP90AB1, HSPA8, HSPD1, IGL, IGLL5, IL33, IRAK4, ITIH1, ITIH2, ITIH3, ITIH4, JCHAIN, KCMF1, KIF11, KNG1, KPNB1, KRT1, KRT10, KRT13, KRT14, KRT16, KRT17, KRT2, KRT24, KRT27, KRT3, KRT5, KRT6A, KRT6B, KRT6C, KRT72, KRT75, KRT76, KRT77, KRT79, KRT9, LGALS3BP, LTBP1, LUM, MARS1, MASP1, MBP, MMRN1, NID1, NRP2, NSF, NUCLEOLIN, PAXIP1, PGLYRP2, PKM, PLG, PON1, POTEE, POTEF, PRMT5, PROC, PROS1, PROZ, PSMB7, PSMD2, RAB11A, RAN, SERPINA1, SERPINA3, SERPINC1, SERPIND1, SERPINF2, SERPING1, STOM, SYT1, TF, THBS1, THBS2, THBS4, TLN1, TNC, TNXB, TTR, TUBA1A, TUBA1B, TUBA1C, TUBA4A, TUBA8, TUBB, TUBB2B, TUBB4A, TUBB6, VASP, VCP, VTN, VWF, YWHAB, YWHAE, YWHAG, YWHAZ

Column: ACN3-13-131-s003.xls-Sheet0-Symbol
Genes (255): A1BG, A2M, ACTA1, ACTA2, ACTB, ACTBL2, ACTC1, ACTG1, ACTG2, AHSG, ALB, AMBP, ANK1, APEH, APOA1, APOA4, APOB, APOC3, APOD, APOE, APOL1, ARG1, C1QC, C1R, C1S, C2CD4A, C3, C4A, C4B, C4BPA, C7, C8A, C8G, C9, CA1, CALR, CAT, CBX1, CCT6A, CCT7, CD5L, CFH, CFL1, CFL2, CLNS1A, CLU, COMP, CPN2, DCD, DDX5, DPY30, DSC1, DSG1, DSP, EEF1G, ENO1, ENO2, ENO3, EPB42, F10, F2, F5, F9, FCN2, FERMT3, FGA, FLG2, FN1, GAPDH, GP1BA, GSN, H1-2, H1-3, H1-4, H2AC12, H2AC14, H2AC20, H2AC25, H2AC6, H2AC7, H2AJ, H2AZ1, H2AZ2, H2BC11, H2BC12, H2BC12L, H2BC13, H2BC14, H2BC15, H2BC17, H2BC18, H2BC21, H2BC26, H2BC3, H2BC5, H2BC9, HABP2, HBA1, HBB, HBD, HBE1, HBG1, HBG2, HBZ, HIBADH, HNRNPA1, HNRNPH2, HNRNPH3, HNRNPK, HNRNPU, HNRNPUL1, HP, HPR, HPX, HRG, HRNR, HSPA1A, HSPA1L, HSPD1, IGL, IGLL5, ILF2, ITIH1, ITIH2, ITIH3, ITIH4, JCHAIN, JUP, KCTD2, KCTD5, KDM6A, KIF11, KNG1, KRT1, KRT10, KRT13, KRT14, KRT15, KRT16, KRT17, KRT19, KRT2, KRT24, KRT27, KRT28, KRT3, KRT5, KRT6A, KRT6B, KRT6C, KRT7, KRT72, KRT75, KRT76, KRT77, KRT78, KRT79, KRT8, KRT84, KRT9, LBP, LDHB, LGALS3BP, LORICRIN, LPA, LUM, MACROH2A2, MASP1, MCM3, MTHFD1L, NCAM1, NOP56, NUCLEOLIN, NYNRIN, PF4, PF4V1, PHB1, PHGDH, PLG, POLM, PON1, POTEE, POTEF, POTEI, POTEJ, PRDX2, PRMT5, PROC, PROS1, PROZ, PSMA2, PSMA6, PSMB5, PSMB6, PTBP1, PZP, RAN, RAP1A, RAP1B, RBMXL3, RPA3, RPS23, RPS27A, S100A8, S100A9, SERPINA1, SERPINA3, SERPINA5, SERPINC1, SERPIND1, SERPINF2, SERPING1, SFPQ, SLC2A1, SLC4A1, SNRPD1, SPARC, SPARCL1, STOM, SUPT16H, TF, TGM1, TGM3, THBS1, THBS3, THBS4, TLN1, TPM1, TPM2, TPM3, TPM4, TTR, TUBB, TUBB2A, TUBB2B, TUBB4A, TUBB4B, UBA52, UBB, UBC, USP5, UTY, VCP, VPS37C, VTN, VWF, WDR77, WDR81, XPO1, YBX1, YBX3, YWHAB, YWHAE, YWHAG, YWHAZ

Column: ACN3-13-131-s004.xls-Sheet0-Symbol
Genes (196): A1BG, A2M, ACTA1, ACTA2, ACTB, ACTC1, ACTG1, ACTG2, AHSG, ALB, AMBP, ANK1, APEH, APOA1, APOA4, APOB, APOC3, APOD, APOE, APOL1, ARG1, C1QB, C1QC, C1R, C1S, C3, C4A, C4B, C4BPA, C5, C7, C8A, C8G, CA1, CAT, CD44, CD5L, CFH, CLU, COLEC11, COMP, CP, CSTA, DCD, DSC1, DSG1, DSP, EPB42, F10, F2, F5, F9, FCN2, FERMT3, FGA, FLG2, FLNA, FN1, GAPDH, GP1BA, GSN, H2AC1, H2AC12, H2AC14, H2AC20, H2AC21, H2AC25, H2AC6, H2AC7, H2AJ, H2AX, H2AZ1, H2AZ2, H2BC11, H2BC12, H2BC12L, H2BC13, H2BC14, H2BC15, H2BC17, H2BC18, H2BC21, H2BC26, H2BC3, H2BC5, H2BC9, HBA1, HBB, HBD, HBG1, HBG2, HBZ, HIBADH, HP, HPR, HPX, HRG, HRNR, IGLL5, ITIH1, ITIH2, ITIH3, ITIH4, JCHAIN, JUP, KNG1, KPRP, KRT1, KRT10, KRT13, KRT14, KRT15, KRT16, KRT17, KRT19, KRT2, KRT28, KRT3, KRT5, KRT6A, KRT6B, KRT6C, KRT71, KRT72, KRT73, KRT74, KRT75, KRT77, KRT78, KRT9, LBP, LGALS3BP, LORICRIN, LPA, LUM, MASP1, NCAM1, NYNRIN, PLG, POLM, PON1, POTEE, POTEF, POTEI, POTEJ, PRDX2, PROC, PROS1, PSMA2, PSMA6, PSMB5, PSMB6, PZP, RAN, RAP1A, RAP1B, RBMXL3, RPS27A, S100A9, SERPINA1, SERPINA10, SERPINA3, SERPINA5, SERPIND1, SERPINF2, SERPING1, SLC2A1, SLC4A1, SPARC, SPARCL1, STOM, TET1, TF, TGM1, TGM3, THBS1, THBS3, THBS4, TLN1, TPM1, TPM2, TPM3, TPM4, TTR, UBA52, UBB, UBC, VCP, VPS37C, VTN, VWF, WDR81, YWHAB, YWHAE, YWHAG, YWHAZ
